Source: Rummagene, which extracts columns of genes from supplementary tables. Genes are given as human symbols even where the study used another organism, and not in the table's order.

Genes (16): AKT2 ARID1A ATM BRAF BRCA2 CDKN2A EP300 KRAS MYB PALB2 PRSS1 SMAD4 STK11 TGFBR2 TP53 USP9X
Column: nihms-1035392.nxml--Gene_Symbol
Caption: adenocarcinomas is a field that is in continuous growth and exploration [13–15]. Detailed in **Table 1**  Gene mutations associated with pancreatic adenocarcinoma [2]ENSG00000105221ENSG00000117713ENSG00000157764ENSG00000184305ENSG00000147889ENSG00000100393ENSG00000055609ENSG00000133703ENSG00000118513ENSG00000124151ENSG00000141646ENSG00000163513ENSG00000141510ENSG00000124486ENSG00000149311ENSG00000139618ENSG00000083093ENSG00000204983ENSG00000118046

Genes (19): AKT2 ARID1A ATM BRAF BRCA2 CCSER1 CDKN2A EP300 KMT2C KRAS MYB NCOA3 PALB2 PRSS1 SMAD4 STK11 TGFBR2 TP53 USP9X
Column: nihms-1035392.nxml--Ensembl_Gene_ID

Paper: PMC6924619
